Paper: PMC11933467
Gene lists read by software from the paper's tables and supplementary files (Rummagene). Names were converted to human gene symbols, whatever the organism studied; row order is not kept.

Column: 44319_2025_397_MOESM14_ESM.pdf-0-Unnamed_2
Genes (5): RMND5A, MAEA, WDR26, GID8, GID4
